Paper: PMC8523849 (part 4 of 6)
Source: Rummagene, which extracts columns of genes from supplementary tables. Genes are given as human symbols even where the study used another organism, and not in the table's order.

Column: Table_3.XLSX-3-2-Unnamed_15
Caption: in a previous study (Guo et al., 2018). All gene signatures are listed in **Supplementary Table 3**  Click here for additional data file
Genes (8): CTLA4 HAVCR2 PDCD1 TIGIT CD160 CD244 CD274 LAG3

Column: Table_3.XLSX-3-2-Unnamed_16
Caption: in a previous study (Guo et al., 2018). All gene signatures are listed in **Supplementary Table 3**  Click here for additional data file
Genes (109): H3C10 TYMS CDKN2C H4C14 MCM6 H2BC26 H2AZ2 H2BC1 H3-4 H2BC14 H4C9 H3C2 H3C8 CDKN1A H4C5 H3C11 H3C14 H2BC15 H2AX MACROH2A2 H2AC21 H2AC4 H2AB1 H1-8 H2BW1 H3C13 BRCA2 SLBP H2BC17 H4C13 E2F1 H2AC12 MCM2 H1-4 H4C12 H3C4 H4C7 H2AC25 H2AC16 H2BC9 CCNG2 BRCA1 H2AC6 H2BC13 H4C8 H2AB2 CDKN3 H1-5 H2AB3 H2AC8 H2BC5 H2AC13 H1-3 H1-1 H2AZ1 MSH2 H4C16 H1-6 H2BC12L H3C7 H3C1 CDC45 H2AC15 H3-7 CCNE2 H4C2 H4C1 H3C15 H4C4 H2BC21 H2AC14 E2F5 H4C11 H1-0 H4C15 H2AC18 CDC6 H2AC20 H2BW2 H3C3 H3-3B DHFR CCNE1 H3-3A H3-5 H2BC12 MACROH2A1 H4C3 CDC25A H1-2 H2AC1 H3C6 RRM1 NPAT H1-10 H2AJ H2BC3 H2AC7 H2AC17 H1-7 PCNA H4C6 H2BC18 NASP H2AC11 H2BC11 H3C12 H2AC19 RRM2

Column: Table_3.XLSX-3-2-Unnamed_17
Caption: in a previous study (Guo et al., 2018). All gene signatures are listed in **Supplementary Table 3**  Click here for additional data file
Genes (20): CENPF CCNB2 CCNF RACGAP1 PLK1 CDK1 BIRC5 AURKA CCNA2 CDC25C BUB1B BUB1 CENPA CDKN2D CDC25B TOP2A CCNB1 CDC20 KIF20A CKS2

Column: Table_3.XLSX-3-3-Table_3-3_The_gene_signatures_used_in_myeloid_cell
Caption: in a previous study (Guo et al., 2018). All gene signatures are listed in **Supplementary Table 3**  Click here for additional data file
Genes (22): CSF1R IRF1 FCGR1A TNF CD86 CCL5 IL6 CD14 CXCL9 IDO1 CCR7 IL1B KYNU IRF5 CXCL10 IL1A CD40 CD80 MARCO PTPRC CD68 CXCL11

Column: Table_3.XLSX-3-3-Unnamed_1
Caption: in a previous study (Guo et al., 2018). All gene signatures are listed in **Supplementary Table 3**  Click here for additional data file
Genes (48): MMP19 CTSD CLEC7A CCL18 CCL24 TGFB1 TGFB3 IL1R2 EGF FCER2 TGFB2 VEGFA CCL22 VEGFB VTCN1 CCL4 FN1 MARCO MSR1 MMP14 CCL20 CCL17 FASLG ARG2 CTSB IL1RN MRC1 TNFSF12 CD14 WNT7B IL10 IRF4 CD274 PTPRC LYVE1 CD276 CCL13 IL4R CD68 TNFSF8 MMP9 CTSA VEGFD VEGFC CD200R1 ARG1 CD163 CSF1R

Column: Table_3.XLSX-3-3-Unnamed_3
Caption: in a previous study (Guo et al., 2018). All gene signatures are listed in **Supplementary Table 3**  Click here for additional data file
Genes (4): SELENOP APOE CD163 MAF

Column: Table_3.XLSX-3-4-Table_3-4_The_gene_signatures_used_in_fibroblasts
Caption: in a previous study (Guo et al., 2018). All gene signatures are listed in **Supplementary Table 3**  Click here for additional data file
Genes (17): NFKB1 IL27 IL23A IL9 TNF IFNG IL3 IL2 IL12A IL6 IFNA1 IL1A IL31 IL12B IL15 IL1B IL18

Column: Table_3.XLSX-3-4-Unnamed_1
Caption: in a previous study (Guo et al., 2018). All gene signatures are listed in **Supplementary Table 3**  Click here for additional data file
Genes (7): IFNL3 IL10 TGFB1 IL22 IL4 IL5 IL13

Column: Table_3.XLSX-3-4-Unnamed_2
Caption: in a previous study (Guo et al., 2018). All gene signatures are listed in **Supplementary Table 3**  Click here for additional data file
Genes (10): CCL2 CXCL1 CCL5 CXCL5 CCL7 CCL4 CCL11 CXCL10 CCL3 CXCL2

Column: Table_3.XLSX-3-4-Unnamed_3
Caption: in a previous study (Guo et al., 2018). All gene signatures are listed in **Supplementary Table 3**  Click here for additional data file
Genes (5): CSF3 VEGFB VEGFA CSF2 CSF1

Column: Table_3.XLSX-3-4-Unnamed_4
Caption: in a previous study (Guo et al., 2018). All gene signatures are listed in **Supplementary Table 3**  Click here for additional data file
Genes (20): FGF2 FAP FGF1 PDGFC VIM C5AR2 ACTA2 IL11 VEGFA S100A4 PDGFRB IL6 PDGFRA CAV1 TNC MME SFRP2 MMP2 IGF1 CXCL12

Column: Table_3.XLSX-3-5-Table_3-5_The_gene_signatures_referenced_from_previous_studies_used_in_this_study
Caption: in a previous study (Guo et al., 2018). All gene signatures are listed in **Supplementary Table 3**  Click here for additional data file
Genes (22): PFKP PFKL ALDOB HK2 SLC2A1 LDHA HK3 ALDOA ALDOC PGK1 PFKM PKM GAPDH PGAM4 ENO2 PGAM1 ENO1 GPI ENO3 TPI1 PKLR HK1

Column: Table_3.XLSX-3-5-Unnamed_1
Caption: in a previous study (Guo et al., 2018). All gene signatures are listed in **Supplementary Table 3**  Click here for additional data file
Genes (9): PTTG1 CCNB1 MKI67 CDC20 NUF2 RRM2 BIRC5 TYMS NDC80

Column: Table_3.XLSX-3-5-Unnamed_2
Caption: in a previous study (Guo et al., 2018). All gene signatures are listed in **Supplementary Table 3**  Click here for additional data file
Genes (14): SLC2A1 NDRG1 ADM CDKN3 ENO1 ALDOA PGAM1 TPI1 LDHA TUBB6 MIF VEGFA ACOT7 P4HA1

Column: Table_3.XLSX-3-5-Unnamed_3
Caption: in a previous study (Guo et al., 2018). All gene signatures are listed in **Supplementary Table 3**  Click here for additional data file
Genes (301): CAPN14 COL5A2 COL17A1 MMP11 ADAMTS4 ICAM4 ITGA6 TGFB3 COL2A1 COL6A5 LAMC1 CTSG FGG COL26A1 ADAMTS16 FGA COL20A1 ADAM15 CD47 MMP12 CTSD COL9A3 ITGA5 COL7A1 COL6A1 CTSS ITGB4 ITGA1 LAMA3 COL15A1 CRTAP ITGB8 LTBP1 P3H1 ADAM19 BMP2 ITGA3 MMP10 MFAP2 P3H2 ITGB2 PDGFA VCAM1 COL6A6 ITGA7 TNN KDR COL22A1 MATN4 MADCAM1 COLGALT2 ITGAM ITGA9 ADAMTS14 MATN1 FBLN5 ITGB7 SCUBE1 EMILIN2 LAMC3 EFEMP2 ADAMTS2 ITGAX PCOLCE CAPN15 EMILIN3 MMP8 ITGA2 FURIN COL5A3 ITGAL COL28A1 BSG COL4A3 ITGB6 ICAM5 CTRB2 GDF5 TLL1 DCN ITGB5 PLOD3 MMP1 FBN2 MFAP1 TRAPPC4 TLL2 MMP3 P4HA1 PTPRS VTN VCAN LAMA4 IBSP CAST MMP2 F11R COL11A2 CTRB1 SDC1 LOXL1 LRP4 MMP16 CEACAM8 MMP20 DST SDC4 CASP3 ITGB3 TNC ACTN1 CAPN8 ITGA10 COL10A1 P3H3 CAPNS1 NTN4 LAMB1 DSPP DMD ICAM1 SDC2 LOXL2 PRKCA COL23A1 LAMA1 COL4A4 TIMP2 FBN3 ADAMTS3 CAPNS2 CAPN5 VWF FBLN2 BMP1 CAPN13 CD44 COL4A2 LTBP2 COL6A3 DAG1 FBN1 LAMA2 ITGAD COL18A1 CTSL ADAMTS9 CEACAM1 TIMP1 COL1A2 HSPG2 PLOD2 FGB KLK7 MMP19 COMP CAPN2 TNR COL21A1 NRXN1 OPTC COL5A1 EMILIN1 ADAM10 CEACAM6 PXDN COL8A2 NCSTN PLEC CAPN7 CAPN12 CAPN1 ASPN COL4A5 ICAM3 COLGALT1 PDGFB MMP14 CAPN10 HTRA1 COL4A1 BMP7 CMA1 COL16A1 CD151 ADAM17 TGFB1 COL24A1 FMOD DDR1 ADAMTS1 KLK2 LOXL3 TTR LAMB2 COL4A6 COL6A2 COL12A1 MMP25 CAPN6 ELN TPSAB1 ITGA8 BCAN EFEMP1 LTBP4 ICAM2 MMP17 NCAM1 ADAM8 SH3PXD2A PLOD1 CTSK COL27A1 NCAN AGRN MFAP4 P4HA3 TNXB SPOCK3 MUSK ITGAV ITGA2B MMP7 PSEN1 ADAM12 COL1A1 MMP9 BMP10 COL11A1 PPIB ITGA4 THBS1 LAMB3 LTBP3 ADAMTS5 ADAM9 COL14A1 ELANE A2M COL19A1 ADAMTS18 CAPN9 CAPN11 COL9A2 PLG APP PRSS1 NID2 CTSV JAM3 SERPINE1 PRSS2 PECAM1 CASK MATN3 MMP13 ITGAE DDR2 FGF2 COL9A1 TGFB2 JAM2 PCOLCE2 LAMA5 MMP15 KLKB1 FN1 SPP1 P4HA2 COL25A1 MFAP3 SCUBE3 HAPLN1 LAMC2 LOX MMP24 NID1 ITGA11 COL8A1 SPARC COL13A1 TMPRSS6 SERPINH1 BGN P4HB ADAMTS8 CDH1 ACAN COL3A1 BMP4 DMP1 SDC3 ITGB1 MFAP5 CTSB PHYKPL LOXL4 LUM FBLN1 CAPN3

Column: Table_3.XLSX-3-5-Unnamed_5
Caption: in a previous study (Guo et al., 2018). All gene signatures are listed in **Supplementary Table 3**  Click here for additional data file
Genes (12): KLRB1 KLRK1 GZMH PRF1 GZMB CST7 CTSW GZMA IFNG KLRD1 NKG7 GNLY

Column: Table_3.XLSX-3-5-Unnamed_6
Caption: in a previous study (Guo et al., 2018). All gene signatures are listed in **Supplementary Table 3**  Click here for additional data file
Genes (81): CKS2 DNPH1 PHLDA1 DYNLL1 PDCD1 PDIA6 LAYN SIRPG COTL1 TNFRSF9 STMN1 SNAP47 ATP6V1C2 SNRPB COX5A KRT86 PTTG1 PSMB3 CXCR6 RGS2 CTSD TOX ITGAE TPI1 CD63 IGFLR1 SARDH CD7 HLA-DRB5 GPR25 KRT81 PRDX5 CCND2 IFNG DDIT4 FKBP1A SYNGR2 SIT1 TNFRSF1B RGS1 HAVCR2 PSMD8 SAMSN1 ACP5 CTLA4 DUSP4 ENTPD1 NDFIP2 CD82 BST2 ANXA5 PSMD4 GZMB UBE2L6 GALM RBPJ ITM2A ISG15 PRDX3 IFI35 LAG3 CXCL13 MYO7A FASLG IDH2 RAB27A PARK7 CCL3 TNFRSF18 TIGIT CD38 RANBP1 FABP5 CD27 CDK2AP2 PSMC3 APOBEC3C VCAM1 TNIP3 HLA-DRA HMGN1

Column: Table_3.XLSX-3-5-Unnamed_7
Caption: in a previous study (Guo et al., 2018). All gene signatures are listed in **Supplementary Table 3**  Click here for additional data file
Genes (53): C1QB MMP9 NR1H3 CCL3 SLAMF9 CD163 GPR84 MS4A4A SLCO2B1 AMPD3 TNFRSF1B CD36 PILRA VMO1 SNX10 C3AR1 CYBB MCEMP1 LAIR1 VSIG4 SPP1 SLC11A1 HMOX1 CD14 OSCAR NCF2 RETN TREM2 CCDC88A CYP27A1 MITF MSR1 CALHM6 C1QC FCGR3A C1QA HCST HK2 HCAR3 CCL7 FPR3 CCL4 MARCO FCGR1A LILRB4 CLEC5A FCGR2A PLA2G7 SLC7A7 MS4A6A CLEC4E ACP5 MS4A7

Column: Table_2.XLSX-Table_2-1-Unnamed_2
Caption: FindNeighbors, and FindClusters. The resolution for each cluster and subcluster analysis is presented in **Supplementary Table 2**  Click here for additional data file
Genes (6): PECAM1 CMA1 SLAMF7 CD14 EPCAM FAP

Column: Table_2.XLSX-Table_2-1-Unnamed_3
Caption: FindNeighbors, and FindClusters. The resolution for each cluster and subcluster analysis is presented in **Supplementary Table 2**  Click here for additional data file
Genes (7): CD163 CD79A KRT19 PDPN MS4A2 CD3D VWF

Column: Table_2.XLSX-Table_2-1-Unnamed_4
Caption: FindNeighbors, and FindClusters. The resolution for each cluster and subcluster analysis is presented in **Supplementary Table 2**  Click here for additional data file
Genes (7): CD68 TPSAB1 ENG COL1A2 BLNK KRT7 CD3E

Column: Table_2.XLSX-Table_2-1-Unnamed_5
Caption: FindNeighbors, and FindClusters. The resolution for each cluster and subcluster analysis is presented in **Supplementary Table 2**  Click here for additional data file
Genes (7): DCN PLVAP KRT18 TPSB2 FCRL5 CD3G FCGR2A

Column: Table_2.XLSX-Table_2-1-Unnamed_6
Caption: FindNeighbors, and FindClusters. The resolution for each cluster and subcluster analysis is presented in **Supplementary Table 2**  Click here for additional data file
Genes (7): KRT1 CPA3 CSF1R SELE FGFBP2 COL3A1 CD79A

Column: Table_2.XLSX-Table_2-1-Unnamed_7
Caption: FindNeighbors, and FindClusters. The resolution for each cluster and subcluster analysis is presented in **Supplementary Table 2**  Click here for additional data file
Genes (5): DMKN XCL1 CD40 CD79B COL6A1

Column: Table_2.XLSX-Table_2-1-Unnamed_8
Caption: FindNeighbors, and FindClusters. The resolution for each cluster and subcluster analysis is presented in **Supplementary Table 2**  Click here for additional data file
Genes (5): MS4A1 LUM FCGR3A KRT6C CD80

Column: Table_2.XLSX-2-3-Unnamed_2
Caption: FindNeighbors, and FindClusters. The resolution for each cluster and subcluster analysis is presented in **Supplementary Table 2**  Click here for additional data file
Genes (11): CD8A XCL1 GZMB LAG3 HSPA1A GZMK CDKN3 IL7R FCER1G CACYBP FOXP3

Column: Table_2.XLSX-2-3-Unnamed_3
Caption: FindNeighbors, and FindClusters. The resolution for each cluster and subcluster analysis is presented in **Supplementary Table 2**  Click here for additional data file
Genes (10): CD8B CD4 GZMA DNAJB1 KLRD1 MRPL18 TIGIT IL2RA CDCA5 XCL2

Column: Table_2.XLSX-2-3-Unnamed_4
Caption: FindNeighbors, and FindClusters. The resolution for each cluster and subcluster analysis is presented in **Supplementary Table 2**  Click here for additional data file
Genes (10): FKBP4 TIGIT HSPA6 IL2 CCR7 TUBA1B XCL1 KLRC1 PDCD1 KLRB1

Column: Table_2.XLSX-2-3-Unnamed_5
Caption: FindNeighbors, and FindClusters. The resolution for each cluster and subcluster analysis is presented in **Supplementary Table 2**  Click here for additional data file
Genes (8): GZMM HSPA8 MKI67 FCER1G FCGR3A XCL1 HAVCR2 HSPE1

Column: Table_2.XLSX-2-3-Unnamed_6
Caption: FindNeighbors, and FindClusters. The resolution for each cluster and subcluster analysis is presented in **Supplementary Table 2**  Click here for additional data file
Genes (5): DNAJA1 KLRF1 GZMH CTLA4 HSPB1

Column: Table_2.XLSX-2-4-Unnamed_2
Caption: FindNeighbors, and FindClusters. The resolution for each cluster and subcluster analysis is presented in **Supplementary Table 2**  Click here for additional data file
Genes (11): MMP9 CD14 CD68 SPP1 FCGR3B CLEC4C CCDC50 CD1C S100A8 CXCL9 ARG1

Column: Table_2.XLSX-2-4-Unnamed_3
Caption: FindNeighbors, and FindClusters. The resolution for each cluster and subcluster analysis is presented in **Supplementary Table 2**  Click here for additional data file
Genes (11): CD207 CXCL10 APOE FCER1A CD74 CCL2 ARG2 IL3RA S100A9 IRF7 S100A8

Column: Table_2.XLSX-2-4-Unnamed_4
Caption: FindNeighbors, and FindClusters. The resolution for each cluster and subcluster analysis is presented in **Supplementary Table 2**  Click here for additional data file
Genes (13): CCDC50 CLEC9A CD33 TREM1 IFI6 LYZ IRF8 MMP19 CLEC10A CXCL11 MMP9 VCAN CD163

Column: Table_2.XLSX-2-4-Unnamed_5
Caption: FindNeighbors, and FindClusters. The resolution for each cluster and subcluster analysis is presented in **Supplementary Table 2**  Click here for additional data file
Genes (13): CD36 ITGAM LILRA4 MRC1 IL1A ITM2C LY6E ATP2B1 AREG VEGFA IRF7 S100A9 CLEC9A

Column: Table_2.XLSX-2-4-Unnamed_6
Caption: FindNeighbors, and FindClusters. The resolution for each cluster and subcluster analysis is presented in **Supplementary Table 2**  Click here for additional data file
Genes (12): TIMP1 TCF4 MS4A6A FCGR3A CTSD IL1B CD163 IRF8 CCL17 CD14 CD33 CTSZ

Column: Table_2.XLSX-2-4-Unnamed_7
Caption: FindNeighbors, and FindClusters. The resolution for each cluster and subcluster analysis is presented in **Supplementary Table 2**  Click here for additional data file
Genes (12): ITM2C LGMN CD2 FCER1A IL3RA CX3CR1 SLAMF9 IL1RN IL6 MRC1 RGS10 IL4R

Column: Table_2.XLSX-2-4-Unnamed_8
Caption: FindNeighbors, and FindClusters. The resolution for each cluster and subcluster analysis is presented in **Supplementary Table 2**  Click here for additional data file
Genes (9): HMMR FCN1 CCL3 IL10 S100A8 CD1A TCF4 GPNMB CCR7

Column: Table_2.XLSX-2-4-Unnamed_9
Caption: FindNeighbors, and FindClusters. The resolution for each cluster and subcluster analysis is presented in **Supplementary Table 2**  Click here for additional data file
Genes (8): MARCO S100A12 LYZ APOE FCGR1A CCL19 IL3RA C1QB

Column: Table_2.XLSX-2-4-Unnamed_10
Caption: FindNeighbors, and FindClusters. The resolution for each cluster and subcluster analysis is presented in **Supplementary Table 2**  Click here for additional data file
Genes (5): C1QA AREG VCAN CCL3 IFI6

Column: Table_2.XLSX-2-5-Unnamed_2
Caption: FindNeighbors, and FindClusters. The resolution for each cluster and subcluster analysis is presented in **Supplementary Table 2**  Click here for additional data file
Genes (22): DES COL11A1 CLDN1 COL18A1 MYH11 ABCC9 COL5A2 STAT1 RGS5 APOD ANXA1 MGP CTHRC1 ACTA2 SELENOP CXCL14 CFD TAGLN FN1 COL12A1 ABCA8 SAT1

Column: Table_2.XLSX-2-5-Unnamed_3
Caption: FindNeighbors, and FindClusters. The resolution for each cluster and subcluster analysis is presented in **Supplementary Table 2**  Click here for additional data file
Genes (22): ACTA2 CXCL12 IFIT3 SELENOP MYO1B GSN COL18A1 PTGDS COL10A1 IL6 CTHRC1 NOTCH3 BMP5 COL3A1 MCL1 CFD COL7A1 TAGLN SAT1 MYLK COL11A1 LHFPL6

Column: Table_2.XLSX-2-5-Unnamed_4
Caption: FindNeighbors, and FindClusters. The resolution for each cluster and subcluster analysis is presented in **Supplementary Table 2**  Click here for additional data file
Genes (21): PDGFRB MME VCAN ACTA2 PDGFRL MYLK MX1 BMP2 COL10A1 COL4A1 TCF4 APOD AEBP1 COL1A2 KCNJ8 IGF1 SOD3 COL12A1 ACTG2 EGFL6 MYO1B

Column: Table_2.XLSX-2-5-Unnamed_5
Caption: FindNeighbors, and FindClusters. The resolution for each cluster and subcluster analysis is presented in **Supplementary Table 2**  Click here for additional data file
Genes (17): COL5A1 RARRES1 RGS5 TAGLN2 ISG15 CREM COL4A1 PLXDC1 COL4A2 CXCL12 FAP HTRA1 KRT18 FRZB ACTG2 S100A13 PLN

Column: Table_2.XLSX-2-5-Unnamed_6
Caption: FindNeighbors, and FindClusters. The resolution for each cluster and subcluster analysis is presented in **Supplementary Table 2**  Click here for additional data file
Genes (13): FAP MMP2 CSPG4 IFIT1 KRT19 PDGFRB APOD VCAN TFPI2 MMP14 COL1A1 GPC3 COL4A2

Column: Table_2.XLSX-2-5-Unnamed_7
Caption: FindNeighbors, and FindClusters. The resolution for each cluster and subcluster analysis is presented in **Supplementary Table 2**  Click here for additional data file
Genes (9): ACTA2 PDGFRL MFAP4 FAP BCAT1 RGS5 SPTBN1 INHBA MMP11

Column: Table_2.XLSX-2-5-Unnamed_8
Caption: FindNeighbors, and FindClusters. The resolution for each cluster and subcluster analysis is presented in **Supplementary Table 2**  Click here for additional data file
Genes (6): COL1A2 DCN CTSC COL3A1 AEBP1 TAGLN

Column: Table_1.XLSX-1-3-Table_1-3_The_DEGs_for_each_cluster_in_CRC
Caption: out. The sample and remaining cell number in each cancer type is listed in **Supplementary Table 1**  Click here for additional data file
Genes (1588): LST1 GPRC5B GRIK3 SLN ACSBG1 CD44 SUSD4 KCNK1 TMEM45A IRF2BPL DIPK2B SELP HCFC1R1 INSR EHF IGF2 STK17B TIMP2 PTGDS CNTNAP3B LY86 PCDH10 MAP1B GADD45B LGMN ASPA SLC18A2 TNFRSF13B TMEM45B GNAI2 ITM2C FMOD FRMD4A MUC3A NPDC1 ZNF536 STAP2 PTK7 EBP LGALS4 HSPB1 EPHX1 GRN CD27 ECM1 LGALS12 HLA-DQA1 EMP2 GLIPR2 SSPN RASIP1 PVALB ADAMTS8 EMILIN1 CX3CL1 TPP1 FHL2 EMCN MPZ CCDC71L NOSTRIN GIMAP4 RASGRP3 STK32A P3H1 ALG13 LCP1 ICAM5 CD69 APLNR MALL SAMHD1 ERBB3 MPEG1 C2CD4B GNG2 DLX5 SLC67A1 PLAAT4 SWAP70 CYSTM1 HSPG2 LCP2 BST2 CCRL2 UTS2 PALM AKR7A3 NR4A1 ID4 IL1R1 ARHGDIB HAND2 COL28A1 CLEC4A C5AR1 RBCK1 HERPUD1 RPS29 TNS2 ADAMTS9 NCF2 ZSWIM4 APLP2 FERMT3 MAPRE2 CLDN5 MITF KLF9 CSTA PLXNA2 TM4SF18 CCN2 NELL1 VMO1 ITGA6 SOCS3 TBXA2R APCDD1 GRK5 ANXA5 CDK1 OLR1 SCARA3 ENG FILIP1L TIPE1 TUBA1B SPOCK2 ADAMTS2 OTUD1 KDR SNRK RIGI BCAM MZB1 INTS6 ADGRE2 B4GALNT1 RFLNB MCAM NAPRT RASL12 PDE1A SOX17 ICAM2 POLR1F COL6A1 LAMB2 CD22 RAB34 CCND1 ARC MPIG6B ERG SLC7A7 BCL2A1 EBF1 CTHRC1 PELO DLL4 MXRA8 MEF2C CD81 CXCL8 SLC14A1 SASH1 AEBP1 NRXN3 CDC42SE2 CD52 CDH13 FIGN FCGRT CALU LGI4 ENPP2 FCN3 DUSP23 BEX3 CD34 IL4 PPP1R12B SVEP1 SORCS1 BEX1 CALD1 RAB13 ARID5B IL32 RSPO3 GREM1 CXADR EVL SMIM14 C1QTNF2 COL9A3 S100A8 STAT3 MARCKSL1 CLIC4 PDZK1IP1 COL15A1 RUNDC3B TUBB2B LIX1L HTRA1 CYP3A5 RGS9 CPVL ADCYAP1 CD24 EDIL3 CYRIB BLK TAGLN PTMS NKAIN3 CYTIP CD19 FOXC1 COL14A1 BOC SLC31A2 CSTB CRABP2 MOXD1 TYMP PHLDA2 QKI COL5A1 ATF5 ABCC3 PDPN IGFBP4 UCHL1 ACSL6 ADM SGCD CAPG ECE1 FNIP2 HAPLN3 DOCK6 PGM5 FMNL1 ARL4A BMP1 LYZ STEAP1 RBP7 HSPB2 TSPAN1 ACVRL1 SRGN SIRPA LITAF TCIM NRN1 NR2F1 LILRB4 CLIC2 HLA-DMB CADM4 RND3 ACE RASGEF1B GLT8D2 USH1C SOX2 CCNB1 AIRE SLC44A4 STMN1 HEG1 HCLS1 CADM1 SFN CDK15 PTGES AFAP1L2 NAMPT IL13 ADGRA2 ASAH1 STC1 ANXA3 LIFR FAM107A ABL2 SDC2 PLLP FKBP1A DPT S100B HIF1A FAM177A1 THBS2 BGN LGALS3 SLC11A1 PTPRG RUBCNL FOS HYAL2 PDE4DIP STAB1 IGFBP5 SLC25A19 PRSS3 STK17A CDH2 CREG1 SMIM43 VXN IL33R KRT8 ZBTB20 LRATD1 GGT5 ZBP1 HTRA3 PTHLH MYEF2 FLRT3 PROS1 FMNL3 GFPT2 ECM2 CD9 NHERF2 RBP5 CAB39L CRISPLD2 COL6A3 TSPAN15 RPS6KA2 OLFM1 CFAP20 SLC25A44 PAPPA BANK1 REL A2M ANKRD12 PDE4B TWIST2 EID1 PARP14 PLD3 ETV3 ARHGAP15 TPSD1 PRIMA1 ARID4B ITGB1 MAFF PHLDA1 PODXL EIF1AY GAS7 SH2B3 GNA15 SERPINB1 ISG15 AK1 TTYH1 PRC1 SH3BP5 PLXDC2 AKR1B1 TJP1 CNRIP1 STK4 C1orf21 SAMSN1 SLIT3 CTSF PCDH12 PTCH1 TPST1 COL12A1 PDE1C ARHGEF15 ESAM MGST2 SEMA4A SHE TSC22D1 RASGEF1C GGH NFATC1 PLXND1 NFIA UBE2S MEOX1 CD79A FOXF1 ANK2 GRIA1 HLA-DRB5 OLFML1 GCSAML MGAT4C CAMK2N1 FGF21 APBB1 FCRL5 SOD3 COL6A2 EHD2 SCN7A S100A6 MS4A7 LDHA NDFIP2 SFRP2 KCNIP1 CPXM1 IFI30 ACP5 PDLIM3 RCAN2 MS4A2 INPP5D PRCP IGFBP6 ATP6V1B2 MSRB3 NR4A3 CNN3 SVOPL MMP19 SHC4 FPR3 FAM181B CSF1R CNTN2 SLC43A3 TMOD2 NFIB A4GALT OTOGL MSR1 CFH TGFBR2 IGSF11 OLFML3 ITGB4 FCGR3A TINAGL1 PLAT BIRC3 LAP3 GPX8 MNDA SLC2A3 NTHL1 TPM1 ALOX5AP VIM DSG2 SGIP1 CHST1 FCER1A NTN4 LY9 VWA1 PCOLCE LYVE1 TTLL7 DST BCAT1 ZFP36 PMP22 CCL4 AGPAT2 INSC SSH1 MFAP4 CETP CRIP2 C9orf50 ABCA1 C2 JUN CASP1 DMXL2 DYNLT5 HEPACAM MYH10 RNF130 TNFSF10 LRRN4CL BMP4 SV2B PLPP2 ISG20 PIM1 NBL1 RCN3 GRB14 ANKRD28 RAC1 RXRG RASA4 SH3YL1 FXYD3 ACSL1 EMP1 OAF PPIF S100A9 CTSL FSTL1 APC2 C1R GFRA3 CD86 ERRFI1 CD3G ROBO4 ABI3BP SIGLEC8 RASD1 PRNP RAMP3 PSAP CDH11 EZR EVA1B NID1 NID2 SERPINA5 CSF2RA CDX1 DIPK1B VEGFC CLDN3 MMP23B FBLN1 LIPA PHLDB1 GPC6 AP1M2 OSM SLC43A2 HBEGF NPC2 SLC16A10 JCHAIN S1PR1 SSR4 RHOH TSPAN3 CRLF2 FGFR1 PPP1R10 DOCK9 LCK TNFRSF12A RBMS3 PRR16 TMBIM1 S100A10 GPR84 LRRTM4 ARL4C PLOD2 IGSF6 SLC25A5 IL3RA FYN SH3BGR HSPB8 CXCL16 COL3A1 CD163 LAMB1 CD99 ZFP36L1 MRC2 LMO7 CADM2 SCPEP1 VSIR ZFYVE16 CYBRD1 RBMS1 CSRP2 C1QB DNAJB9 TMEM98 NRXN1 NTM TNFAIP8 TNFRSF17 NRGN PKIG HCST DSC2 YWHAH SEC14L1 JSRP1 CDKN1A RERG NEXN GATA2 SVIL SPON2 PTPRZ1 RAB31 ATP1A2 ACSL4 CMTM5 EPSTI1 LAMA4 HSPB3 MIF RIN2 GOLM1 TPM4 TNF CCN5 PLA2G7 CYBB LYN SERPINE2 CAVIN1 GIMAP1 ARID5A FAM20C TNFRSF10D DRAM1 GASK1B CCM2L CD320 ARHGAP24 MAB21L2 ARHGEF6 EHD4 IL1RAPL1 SLC16A3 CDH1 ZNF331 ITGAX CCL3 ANTXR1 OAZ2 PLEKHH2 CLEC1A SCRG1 GPR146 CTSB SIGLEC6 CLEC11A NUAK1 SRGAP2C RAB11FIP1 FXYD6 RUNX1T1 HLA-F TMEM47 PDLIM4 HDC FOSL2 HGF RAI14 PTN MYH14 SYNPO2 SULF1 FAM53C TMEM132B IL1RN NOTCH4 LAMA2 SLPI SRCIN1 SLC12A2 CTSH GEM TMEM178A TMEM88 RBPMS CD302 APP RILPL2 NOVA1 WSCD2 LTBP4 VASN MAP3K8 PCSK2 CD79B TCEAL7 HLA-DRB1 ACTG1 JUP SFRP5 INHBB RGS13 TMSB10 MFNG ALDOA CD68 GSN KANK3 PHLDA3 PIK3R3 TMSB4X NLRP3 HAS2 UTRN KCNS3 DPEP1 GPRC5A PBX1 SDS PCDH7 FLT1 IL1A PRXL2A CENPE RHEX SLC39A4 THY1 NFKBIZ TMEM176A ITGB7 DKK3 BASP1 DMD CNOT6L LMO2 G3BP2 STX11 TNFSF13B ZEB1 SOX9 RORA ARRDC3 GMFG CHL1 ADD3 AP1S2 NCF1 IGFBP7 CXCR5 SERPING1 PXDN RDX ZEB2 PLEK PTPRS MMP9 LIPH CDH17 COL8A1 FXYD1 PTK2 PPP1R14A VSTM4 CYP19A1 ELF1 COTL1 RAB30 SPARC SOX7 FCGR1A ALCAM KMO TUBB6 GBP4 LUM ANXA1 DUSP6 CADPS C1orf162 JAG2 MECOM ADAMTS4 FST WDR86 GPX2 SEMA3G TYROBP SERPINE1 CCDC88A JPT1 ST8SIA6 ACAP1 NES LAPTM5 WNT2B SRGAP2B LY96 MAOB DDAH2 DSE SDC4 FAM241A NFKB2 LSAMP GAP43 CDC42EP5 FLRT2 BDKRB1 PDGFB MYL9 WTAP GPSM3 TSPAN11 LRRTM1 MMP2 TMC5 RALGPS2 OGFRL1 ARL15 PLXDC1 WDR17 PLIN2 LHX6 MRC1 IGFBP2 KRT18 FAM3D LLGL2 FCRLA HSPA12A USP44 PNRC1 SMIM3 PHGR1 SPX CFD SORBS1 EDNRB C1QC LRRC32 KLF5 S100A16 NRIP2 TAL1 SPMIP8 ITGA9 LAMC1 LDLR NNMT GIMAP6 PDGFRB WIPF1 APOLD1 CLDN4 CTSK H1-1 GSTM5 SOX10 CYGB PDK4 TMTC1 PRRX1 CCR10 DLX1 RNASE6 FAM110D ADCY4 GDNF GNA13 HECW2 SMIM22 ST14 THEMIS2 APOA1 CD2 TP53I11 MT1E PHACTR1 VASH1 CD38 LOX MCTP1 MUC12 TCF4 AGR2 EGR1 EFNB2 COX7A1 LIMD2 AOPEP RAMP2 ANK3 SEMA3B TMPRSS2 FERMT2 BMPR2 ZFP36L2 MEDAG SORBS2 CLEC7A ITM2B ANXA2 SPRY1 DCLK1 IFT172 CRYAB C19orf33 ATP1B1 GSTP1 SYNPO AOC3 THSD7A SCN9A EGFLAM CSF3 FUT3 YBX3 HLA-DPB1 SPINT1 ANXA2R SOD2 CYRIA SRPX PLS3 SERINC2 STOM TRIL RBM38 TNFRSF13C CAV2 CHADL AK5 EPHA2 SPTBN1 P2RY12 BHLHE40 SOX18 TIE1 XBP1 SMPDL3A PRAP1 MYLK PIK3AP1 PRR15L CTNND2 BCHE ZNF385D B3GNT3 CD300A LPAR1 HHEX COL5A2 ELF3 IFI16 GPX3 GPR42 UNC5B OLFML2A CCL4L2 XKR4 JUNB CYB5D2 TMEM54 LGI1 EPCAM MIA IFIT1 JAM2 CERCAM GFRA2 ARRB2 RGS16 LIMS1 NINJ1 SGCA CALHM6 MMP14 HMGA1 EML4 TPPP3 GPR137B POSTN PRSS8 PLAC9 GBP1 SEMA6D F2RL3 FOXF2 ACSM5 POU2F2 S100A11 VAMP5 PRKAR2B PPT1 LAMB3 S100A14 WDFY2 HIC1 ST6GALNAC2 FAM167B GNG7 COXFA4L3 TTR NDN CREM NEFM AQP1 HLA-DMA CRB3 SARAF PREX2 TREM1 AHR PIM2 FCGR2A HLA-DQB1 KCNMA1 SH3PXD2A TMEM233 TXN MISP EXOC3L2 MAMDC2 ASS1 VPREB3 IL1B RCAN1 CXCL3 AGTR1 PECAM1 MEI1 DEPP1 ATP1B3 SMIM5 DLL1 TGFB1I1 MYH9 PILRA NOVA2 PPDPF OSTF1 ITGA11 CST3 ATP6V0E2 LOXL1 IFI27 MGST1 DSTN TMEM119 TSPAN14 ADGRL4 RBM47 SPINT2 MYOT ENAH CNKSR3 CD93 TGFB3 NGFR ADAMTS1 MT2A SLC45A3 CKLF PTPRC COL18A1 CSGALNACT1 VWA5A ACTA2 PTMA H2AJ CNTN1 SERPINF1 MYCT1 GPNMB ACKR3 GPR183 IER3 CD36 RGS19 HPGD CYYR1 TRIM31 DDX24 PGF ACTN1 PCSK5 FCER1G LAPTM4A CTSS COL13A1 ASPN FLNA ELK3 THBS1 RHOJ FGL2 MCF2L GNG11 ANGPT1 EVI2B CEACAM5 FTL IQCN CORO1A KIRREL3 RAB25 CD53 CYP1B1 PDGFRA LPP CERS1 SNAI2 CXCL12 FYB1 CEBPD PLCB1 GFRA1 MUC13 CLEC14A C1S RASSF4 TFF3 DBN1 TFRC ZMAT3 ALPL RELN BTG1 XAF1 GPR65 RAC2 GK CPED1 BNIP3L HLA-DPA1 ARMCX1 IDS PITPNC1 KCTD12 SRSF7 SHANK3 BAALC MDK IL6ST LMCD1 TIMP4 EPS8 ANKRD35 PPP2R5C AFAP1L1 ATP2B1 TCF21 MAP1A S100P PALLD PLEKHO2 PCDH17 FFAR3 GRB10 SELE TMPRSS4 ITGA1 ADAM15 ANGPTL2 USP51 YPEL5 PTPRB RNASET2 L1CAM CTSZ FLT4 SLITRK2 PROCR GIMAP8 CSRP1 ABHD11 ADGRB3 VCAN ABCG1 CCDC80 IRF8 LRP1 QSOX1 CD248 ADA2 ADARB2 COPZ2 TPSAB1 PDCD4 CPQ LY6E FNDC1 FTH1 LPAR6 FOXD3 GALNT18 EFEMP2 LILRB2 EPAS1 RIPK2 MXRA5 EPHA4 NEDD9 FOSB ATOH8 FAP FGFBP2 KIT AIF1 ALDH1A1 APOC1 TNFAIP6 MAL DHH ISLR C16orf54 ZFAND5 PLPP3 RGMA IL2RG TSC22D3 LRRC4C TMEM255B SLIT2 SGK1 GAS6 DAAM2 NKX2-3 STAT1 EPB41L3 SNX10 RGS3 MAL2 NQO1 S100A13 ARL4D PLEKHB1 DUSP5 IL11RA FCGR2B BICC1 FIBIN LGALS2 FABP5 TBCD FBLN5 TST GUCY1A1 LRRC8C NEIL1 NCOR2 CPE EPS8L3 TLL1 JAKMIP2 DCN PLVAP CDH19 FRMD6 MATN2 APOD SPI1 CD7 HSD11B1 ST6GALNAC6 CCL11 GRIK2 FGB PRSS23 CYP7B1 MGP TMEM204 PDLIM5 VCL PAMR1 CAVIN2 MRTFB DSP ACKR1 UGCG LHFPL6 CTNNAL1 LGALS9 HYCC1 CLEC4F CTSG S100A1 BMX IGFBP3 CEBPB LOXL2 IL4I1 FGF7 CLMP GDF15 SPINK1 BCL6B CES1 EIF4A3 EPB41L2 SPON1 CTNNB1 OCLN C3 LTC4S PDLIM1 FKBP11 NCAM1 HLA-DQA2 F10 GPR155 LIMS2 INMT ADAMTSL1 TPD52L1 TNS1 CALCRL PERP CD4 SNN IFITM3 MEIS2 CYTL1 CCL20 FLRT1 TWIST1 PCDH9 PALMD GPIHBP1 SNCG TRIM9 ID3 DDR2 SLC22A17 C11orf96 LGALS1 GSTM3 C1orf54 PPFIBP1 MSN G0S2 LTBP2 CH25H FILIP1 PRDM2 ZNF503 RAPGEF4 TSPAN18 HEPN1 SPINK2 CAVIN3 RASGRP2 ART3 TENM2 HMGB2 NFIC TIMP3 WWTR1 MS4A1 MS4A6A MAST4 EFEMP1 GPM6B SYNE2 CLDN7 SCARA5 CD151 GM2A GUCY1B1 KRTCAP3 RND1 COL4A2 PTPRM MTUS1 PTPN6 P4HA2 CD14 TFPI CTSC SLC15A3 CD3D DERL3 SFRP4 PHLDB2 THAP2 HLA-DRA KRT1 KCNIP4 PTPRE PPIC ADGRF5 ELMO1 ETS2 PDLIM7 GJD3 FBN1 MFSD1 SELENOM CD74 BHLHE22 SPARCL1 PPP2R2B CD37 PHACTR2 CTSD B4GALT1 HSPB6 SLITRK5 ARHGAP29 LGALS3BP GPX1 COL4A1 RUNX1 PCDHB2 MFAP2 NCAM2 MIDN FLI1 PRELP GARRE1 GAS1 VAMP8 DLC1 IFIT3 ADM5 NFKB1 IER2 LAIR1 SSC5D CREBRF TMEM176B BCAN CSF2RB CST7 SLC35F1 FEZ1 SYT11 RAB44 ELN ADAMTS5 ITIH5 CCL2 RIMS1 CLEC2D MGLL FZD4 VCAM1 EGFL7 TMEM141 HSPA12B MS4A4A PLAUR DOC2B CMA1 PODN ITGB2 SMTN MAFB FPR1 SSBP2 SNTG2 LSR ELL2 HPGDS STXBP2 SEMA6B SLITRK6 LAD1 RRAD COL21A1 PDLIM2 FGF2 NEGR1 PPP1R1B FBXO43 EREG MARCKS ORAI2 LCN6 KL WNT6 OCIAD2 PDGFRL KCNMB4 GIMAP7 GAPDH SH2D3C CAPS PCDH18 CCL3L3 LEPROTL1 FRZB CEACAM6 COL1A1 PMP2 COL1A2 FKBP10 SERPINH1 PTGS2 MYO16 CRIM1 STARD10 INAFM1 GJA5 CD3E MAPKAP1 HERC1 TSPAN8 LIMCH1 PLPP1 FADS3 ICAM1 PKP3 MRGPRF HPR RARRES2 LDB2 C1QA PLAU SCGB3A1 CDH5 PLS1 ADAMTS12 BTG2 NR4A2 SEC61G NDRG2 TSPAN7 RAB37 FHL1 SLAMF7 FN1 RAPGEF5 PLTP CCDC85B CPA3 CCN1 ETHE1 TEK MAPK11 SHISA9 S1PR2 PDE2A VWF MFGE8 FRY TM4SF1 TNFAIP2 PLP1 SERPINB9 PDZD4 CHCHD10 PRDM1 SLCO2A1 ARMH1 TPSB2 DUSP4 MAGI1 TMEM59L ATP6V1F KANK2 USHBP1 IRF1 PFKFB3 HMOX1 KYNU ADAMTS7 SOCS2 FBLN2 WARS1 MPZL2 CMTM3 SEMA3F MMRN2 LTBP1 DYSF ANGPT2 HEY1 TNC CD40 KRT19 ANXA4 CMTM2 NLGN4X NTRK1 TPM2 LRRC17 SYNGR2
